Gene lists read by software from the paper's tables and supplementary files (Rummagene). Names were converted to human gene symbols, whatever the organism studied; row order is not kept.

Genes (16): CYP2D6, GBA1, CYP3A5, SLCO1B1, CYP2C9, POLG, NAGS, CYP2C19, DPYD, NAT2, SCN1A, UGT1A1, CFTR, HPRT1, CYP2B6, G6PD
Column: CTS-18-e70126.nxml-TABLE_3-Gene

Paper: PMC11836345
